Gene lists read by software from the paper's tables and supplementary files (Rummagene). Names were converted to human gene symbols, whatever the organism studied; row order is not kept.

Genes (36): GRID1, PIK3CA, SLIT2, RUNX1T1, PPEF2, NOTCH2, RB1, ADGRD1, RASGRF2, CDKN2A, EP300, SMO, TRRAP, TP53, LRRK2, GPR55, CREBBP, FGFR1, NOTCH1, COBL, BCL2, RAB37, PTPRD, RASGRF1, DMBX1, NOTCH3, CCNE1, MED12L, MYCL, PRKD3, PTEN, CDK14, STK38, EPHA7, SOX2, ADGRF3
Column: main.nxml--Gene_name
Caption: ‘Genes of Interest in SCLC’ (16/37) significantly changed expression in C4, compared to control (**Table 2**)  Expression of NCI ‘Genes of Interest in SCLC’ in control and C4 samples, as determined by RNA-Seq. Expression values are expressed as FPKM. Italics identify genes with non-significant differential expression between control and C4 and expression below one FPKM in both samplesBCL2†CCNE1†CDK14‡CDKN2ACOBL†CREBBP‡DMBX1EP300EPHA7‡FGFR1GPR113GPR133GPR55GRID1LRRK2MED12L†MLL (KMT2A)MYCL†NOTCH1‡NOTCH2‡NOTCH3PIK3CAPPEF2PRKD3PTEN†PTPRDRAB37†RASGRF1RASGRF2RB1RUNX1T1‡SLIT2‡SMO†SOX2†STK38TP53TRRAP

Paper: PMC5133678
